Paper: PMC12327943
Source: Rummagene, which extracts columns of genes from supplementary tables. Genes are given as human symbols even where the study used another organism, and not in the table's order.

Column: elife-101918-supp1.xlsx-Supplementary_File_1A-Supplementary_File_1A
Genes (255): CYFIP2, SORBS2, PSMG1, MTHFD2L, DPP3, SAMD7, PLCD3, USH2A, SLC40A1, ELOVL4, CLSTN2, GEM, CKMT1A, RTBDN, PLCD4, GRK1, PLEKHB1, ELOVL2, LIMK2, ENO2, FAM124A, CLSPN, ANK3, HES6, RGS9, TLE4, ST6GALNAC2, PLK2, TPD52, KCNIP4, CKB, BMP4, MECR, ROBO3, MBNL1, SLC25A5, PAQR4, MFGE8, IMPDH1, SPTBN1, DGKD, SETD7, SERF1A, PDE6G, CLUL1, LENG8, CABP5, CITED2, RIMS2, MT1X, KLHL18, KCNIP2, UBE2E3, UPB1, ALDOC, PTPRM, FHL2, DPYSL3, SYTL4, PDZRN3, GPC5, EZR, PRCD, PTPN18, ATP1B1, ARL3, RAB3A, ATP6V0C, GPR160, RHBDD2, SLIT2, C1D, FABP7, H2AX, DTX3, SERINC4, NME1-NME2, TSPAN13, SELENOK, AMPH, SIL1, GNGT2, PPP2R2B, IFI27L2, PCDHAC2, SERF1B, FIRRM, DMD, GNB1, NGRN, NIPAL1, RGS2, HPRT1, TTYH1, GABARAPL1, PIP4K2C, CNGB1, SPCS1, SEPTIN4, JUND, DDRGK1, ABCG4, FAM107A, PTPRN, PPARA, GABRR3, AFAP1L1, LGALSL, MXRA7, TMEM91, MEGF11, UBE2F, ARL4D, CLDN5, RAX2, PHYHD1, NME2, GSKIP, SVIP, CCND3, PPM1H, COTL1, DISC1, RRAS2, GALNT2, NPDC1, ADD1, SIX3, ADAM9, GDF10, ROM1, HOATZ, TMEM54, C1orf122, TAFA4, PITPNC1, LRRIQ1, SLC2A11, TRIM36, SPINK4, ADORA2A, CPLX4, PPEF2, NEUROD1, SORT1, MET, SEC14L2, TMEM233, CNGA1, IMPG1, SELENOP, GNGT1, BBLN, NR4A1, SGIP1, CDK14, DAXX, F5, DNAJB11, NCKAP5, PFKP, ABCA7, CROT, LBH, RACGAP1, VTN, DCT, SCG3, PTP4A1, HIGD1A, LAPTM4B, CREG1, APLP1, NME1, MAGEH1, CKMT1B, GRIK2, TSPAN7, TPI1, DDC, FRMPD2, TRIB1, STK32B, SAMD11, CPE, ANKRD53, PDE6B, MFNG, RBP3, EGR1, RCVRN, PIGB, ICA1, LAYN, GNAT1, VAV3, PTPRZ1, B9D1, GNG13, TSC22D1, LRRC24, KCTD7, HSBP1L1, RS1, UBAP1L, TMCC2, GPR137B, VOPP1, NRL, SNCB, IPO13, YBX3, SGTA, SLCO4A1, RASSF2, CPLX3, ZPBP, NT5E, KLK10, HMGN2, LGI4, TMEM219, KCNV2, COLEC12, RGS9BP, RABL3, REEP6, SLC35B1, H2AJ, NNAT, COXFA4, ARL6IP5, PCBP3, TEX261, GLB1L2, ATP6V0B, HCN1, RD3, APLP2, RP1, CHMP6, MPP4, AUTS2, CTSD, INA, ZNF593, MACIR, SETD3, TLL1, UNC119, CRABP2, CADM1, CADPS, HMGN1, PROM1

Column: elife-101918-supp1.xlsx-Supplementary_File_1A-Differentially_expressed_genes_for_low_resolution_rod_clusters_LR_ER
Genes (256): SLCO4A1, TSC22D1, AUTS2, HOATZ, TRIB1, NEUROD1, ANK3, NR4A1, PPP2R2B, SELENOK, RGS2, PIP4K2C, NRL, KCNIP2, BBLN, DTX3, ZPBP, DNAJB11, CTSD, FRMPD2, TMEM233, COLEC12, CYFIP2, RAB3A, PDE6G, CKMT1A, RASSF2, CROT, NGRN, PLEKHB1, PIGB, DDRGK1, PLCD4, CADPS, MTHFD2L, PSMG1, CHMP6, RACGAP1, GNGT2, ARL4D, DAXX, FHL2, HMGN2, CPLX3, AFAP1L1, GNGT1, GRK1, C1orf122, DGKD, SVIP, SETD3, RABL3, GDF10, KCTD7, TMCC2, DMD, RCVRN, UBE2F, TMEM54, IPO13, HES6, CLSPN, EGR1, CNGA1, SERINC4, STK32B, TMEM219, RBP3, MEGF11, GABRR3, SLC35B1, TMEM91, FAM124A, ELOVL4, GNG13, MBNL1, YBX3, ENO2, GPR137B, ST6GALNAC2, BMP4, MFGE8, ABCA7, LRRC24, RRAS2, SLIT2, KCNV2, DCT, HCN1, SAG, HMGN1, ICA1, UNC119, LRRIQ1, PPEF2, MFNG, PAQR4, NPDC1, ADD1, TSPAN7, ELOVL2, SLC25A5, HIGD1A, SLC40A1, UBE2E3, SORT1, PPARA, ADORA2A, SGIP1, GNAT1, KLK10, TPD52, REEP6, FAM107A, ALDOC, SGTA, NME1, SORBS2, SELENOP, PTPRZ1, DISC1, C1D, CREG1, SIL1, SERF1A, PCBP3, NME2, CDK14, PLCD3, FABP7, TLE4, PPM1H, LAPTM4B, MXRA7, CLDN5, KCNIP4, H2AJ, F5, MT1X, ATP6V0B, GRIK2, RGS9BP, MAGEH1, CKB, GALNT2, RGS9, CRABP2, GABARAPL1, RAX2, MPP4, MECR, NCKAP5, GEM, CPE, UBAP1L, PTPN18, NT5E, RIMS2, TEX261, SERF1B, LENG8, ZNF593, DPYSL3, SIX3, EZR, DDC, HPRT1, PTPRM, APLP1, COXFA4, PRCD, TPI1, NCOR2, IFI27L2, LGI4, LBH, LAYN, CADM1, HSBP1L1, PHYHD1, GLB1L2, FIRRM, SCG3, MACIR, GPC5, CKMT1B, VAV3, IMPG1, RS1, PFKP, INA, CLSTN2, TLL1, TRIM36, SEC14L2, LIMK2, ATP1B1, RD3, VTN, PDE6B, SYTL4, ROBO3, SAMD7, IMPDH1, SPCS1, ANKRD53, ARL6IP5, KLHL18, H2AX, CLUL1, USH2A, PTPRN, PITPNC1, COTL1, PCDHAC2, MET, DPP3, SPINK4, PLK2, RTBDN, NME1-NME2, CPLX4, GPR160, VOPP1, ROM1, ADAM9, TSPAN13, GSKIP, LGALSL, CNGB1, TAFA4, PDZRN3, TTYH1, APLP2, AMPH, GNB1, CCND3, ABCG4, ARL3, NNAT, JUND, NIPAL1, CABP5, CITED2, RHBDD2, SNCB, PROM1, SETD7, B9D1, SLC2A11, UPB1, SPTBN1, RP1, SAMD11, ATP6V0C, PTP4A1

Column: elife-101918-supp1.xlsx-Supplementary_File_1B-Supplementary_File_1B
Genes (67): CPLX2, AIPL1, RBP4, CNTN1, SOCS2, CHRM3, RPS29, NEUROG1, PCMTD1, KCND3, OPN1SW, MYL4, EEF1A1, AGT, GNGT2, NOL4, ESAM, UBAP1L, SEZ6L, NRXN3, MFGE8, PPP1CC, TRIB1, GUK1, RS1, SCG2, MEGF10, OLFM1, PPARGC1A, RPS27, PRDX1, ZPBP, RPS27A, RPL23A, MAP2, CCDC136, CROT, RPS19, MCF2L2, CNGB3, ISL2, SFXN2, SPON2, TAFA4, THBS4, RXRG, CHN2, HDDC2, MUC19, RPS3A, KCNAB1, KCNH6, THRB, NME1-NME2, HHIP, CTSH, SLC40A1, LMO4, PDC, TMEM51, SPINK4, UPB1, TXNIP, RPLP0, ACKR3, TBX2, TMEM215

Column: elife-101918-supp1.xlsx-Supplementary_File_1B-Differentially_expressed_genes_for_low_resolution_cone_clusters_S_LM
Genes (68): RPS27A, KCND3, KCNAB1, CROT, PPP1CC, NME1-NME2, NEUROG1, LMO4, GNGT2, SLC40A1, PCMTD1, OLFM1, EEF1A1, CPLX2, RPS27, ISL2, MYL4, RPS19, RPL23A, CTSH, TMEM215, THRB, GUK1, ACKR3, NOL4, NPBWR1, SCG2, CCDC136, SOCS2, RPS3A, SPINK4, UPB1, CNGB3, TAFA4, TRIB1, HDDC2, MFGE8, MUC19, PPARGC1A, CHN2, CNTN1, AIPL1, SFXN2, PRDX1, RXRG, SEZ6L, PDC, TXNIP, THBS4, MEGF10, RS1, TMEM51, ESAM, SPON2, AGT, CHRM3, ZPBP, OPN1SW, MAP2, RPLP0, NRXN3, RBP4, RPS29, KCNH6, UBAP1L, HHIP, TBX2, MCF2L2

Column: elife-101918-supp1.xlsx-Supplementary_File_1C-Supplementary_File_1C; elife-101918-supp1.xlsx-Supplementary_File_1C-Differentially_expressed_genes_for_low_resolution_late_vs_early_maturing_L_M_cone_populations
Genes (53): PPEF2, PSKH2, CCDC136, TMEM35B, ICA1, IGSF5, OPN1LW, GLYATL1, DPP4, CST6, ASMT, C6orf132, GYG1, ANKRD29, FRMD3, NPVF, RSPH1, NXNL1, FABP6, CRISP2, SPATA20, RGS9, HOATZ, RNF144B, NAAA, IFI6, NPFF, SCG2, RGR, PCP4, KCNIP4, OPN1MW2, DKK1, GUCA1C, PLK5, MYL4, OPN1MW3, CHAC2, DAW1, OPN1MW, PLA2G5, MATN2, CGREF1, MISO1, SPAG17, ELOVL3, NPM2, SLC37A1, PPIC, TTR, KRTDAP, TMEM63C, TNNT3

Column: elife-101918-supp1.xlsx-Supplementary_File_1G-Supplementary_File_1G
Genes (54): PRC1, MIS18BP1, SPC25, CDK1, NDC80, RAD51AP1, E2F7, KIF15, AURKB, TUBB4B, HMGN2, NCAPG, NUSAP1, SGO1, MAD2L1, ANLN, MND1, TK1, DTL, KIF2C, FEN1, CKAP2, KIF22, KIF4A, TUBA1C, SMC2, ORC6, H2AX, BIRC5, CSE1L, HMGB2, KIF23, CMC2, MCM10, MKI67, DHFR, TOP2A, CKAP2L, ASF1B, ESCO2, FAM111B, PCNA, ZWINT, TUBA1B, UBE2T, SKA3, TPX2, FBXO5, RPL34, ATAD2, NUF2, CENPK, RRM1, PBK

Column: elife-101918-supp1.xlsx-Supplementary_File_1G-Differentially_expressed_genes_for_high_resolution_MG_and_RPC_clusters
Genes (57): RRM1, KIF22, FBXO5, MCM10, KIF23, TUBA1C, CKAP2L, BIRC5, MND1, ZWINT, KIF2C, FEN1, H2AX, PBK, HMGN2, E2F7, TOP2A, TUBB, SGO1, SKA3, TUBB4B, MAD2L1, AURKB, ESCO2, MIS18BP1, KIF15, CKAP2, ATAD2, SMC2, HMGB2, NCAPG, CDK1, MKI67, NUSAP1, CENPK, KIF4A, CMC2, DTL, ORC6, ANLN, TK1, PIMREG, ASF1B, SPC25, TUBA1B, RAD51AP1, DHFR, NUF2, FAM111B, PCNA, PRC1, NDC80, PCLAF, TPX2, UBE2T, RPL34, CSE1L

Column: elife-101918-supp1.xlsx-Supplementary_File_1I-Supplementary_File_1I
Genes (768): SRSF2, GRIK3, PRDX1, EMB, CCDC136, PIGM, HNRNPA1L3, BAP1, PHYHD1, LYPLAL1, UBE2Q1, SMAD4, SETD7, JMJD7, IMPG1, TAFA5, PHLDA1, H2AX, RAB31, RPL13A, PDZRN3, TMEM17, PAFAH2, HEG1, MYLK, METTL1, MRPL27, IARS1, YIF1B, COL5A1, RACGAP1, CLMB, SPON2, NFKBIB, UROD, IPPK, NIPAL1, ZKSCAN5, ZNG1E, COBL, POLE4, CACNA2D4, CFC1, SLC1A2, RGR, RCVRN, PPP4R4, AMN1, NPTX1, FOXP2, RASSF1, ZNG1A, PIGP, ATP6V1A, RNF157, FUNDC1, VMA12, PALB2, TRMT9B, MANF, KDELR2, RPE, SYPL1, ELOVL2, MDK, DDAH1, CHML, PIPOX, RTN1, RCN2, WBP1, GOT1, RPL10, NTM, SDHB, SRPK2, PUS7L, RHBDL3, CCT6A, PLA2G12A, DNAJA4, C1QTNF4, PLOD1, NICOL1, PRKCD, TNPO1, EXOC2, UNC119, P4HA2, CLNS1A, PPA1, TMSB15A, CDK8, MSR1, POP5, PCSK2, ASCL1, MPHOSPH6, INPP5A, GNGT2, CMPK1, GRAMD1C, DCPH1, FAM107A, RBIS, MTRR, DDT, SURF4, WDR54, RXRG, GTF2F2, SLC6A6, NFS1, MINPP1, PSKH2, ARL4D, GUCA1A, KPTN, SVIP, E2F4, UBA5, KBTBD4, SLC1A7, MRPS24, BEX5, NDUFA8, MRPL32, RUFY2, PLEKHB2, NCCRP1, GEM, MEST, PNMA8A, CNN3, TOP1MT, STMN2, MYL6B, YBX1, ECHDC2, NECAB2, MYL5, TMOD3, CAMTA1, UNC50, ATOH7, UBE2N, ACTB, QNG1, TMEM256, PLTP, WDR77, LGMN, SNRPC, SPATA2L, CSNK2A3, GAA, SUZ12, PDE6H, HMBS, NEK11, MFAP3L, PLK3, SERTAD2, ZDHHC2, ZNF239, FAHD2B, ELOVL1, EGFLAM, SYNDIG1, RSPO2, MRPL47, H2AJ, CTNNBIP1, RGS11, S100A6, ONECUT1, CFDP1, GPC5, CSNK1A1, PIP4K2C, DDX19A, SPG21, HMGN2, ARHGDIG, TPBG, CHMP2A, MVP, WDR1, GSTM2, GON4L, INSIG1, CLMN, SFXN3, FLACC1, DUSP26, GNB3, MFSD1, YBEY, HDAC9, PSMG1, OXLD1, ACY1, TSPAN33, MYH10, MOAP1, LRRN3, GLDC, RNLS, IGFBP2, MAK, NDUFA6, GRIK2, DUSP2, TRPV2, ARMH3, SLC6A8, PPP2R2B, NINL, CRABP1, ANKRD53, SRGAP2B, SNRPD3, UBE2NL, NME2, AAK1, COX14, LMOD1, LGI4, SUMO3, MATCAP1, POLR1H, IRF9, NCOA4, SCG3, NME7, PIGQ, CLK1, NMRK1, AIG1, CA2, H4C12, AP3S1, KIF5C, SMTN, SLC2A11, HP1BP3, ZNF134, APBB3, ZNF84, STAU2, ABHD16A, PRPSAP2, ANKRD33, TMED3, TIMM10B, BRICD5, DICER1, SERINC3, LY6E, SF1, ABCA4, ABHD8, CEP83, ARPIN-AP3S2, MPP4, USB1, FARP2, FABP7, DLL3, CEBPD, LAPTM4B, NAB2, PDE6G, ZFR2, GPR146, ZBTB18, ARL6, DYNLT1, FXYD6, LRCH1, SPATS2L, BABAM2, MRPS21, RRAGD, PYROXD1, PNCK, DTNBP1, HPRT1, CCDC32, ACOT8, RAB5IF, VTN, ZNF140, RNASET2, CDK16, VPS29, ARL4C, SPIRE1, LRIT3, SNX3, C1GALT1C1, MOGS, USP10, RHNO1, CFAP418, DKK3, KPNA2, PEG3, RIMS1, SUSD1, SIGIRR, RP1, UQCRC2, DNAH14, CHURC1, STAT6, TRIM24, CHCHD1, PITPNB, ARV1, RTN4RL1, SEMA4F, SSBP1, SNCB, LURAP1L, CCPG1, DNAJC9, UBE2L6, MRPL36, FAM78B, CNGB1, ARPC1A, PDLIM4, NAV2, PGM3, TRIM28, TXLNG, TAFA4, STK40, LUC7L3, DNAJC25-GNG10, HNRNPA1, UBA1, TRMT44, ST8SIA1, DCLK1, EDIL3, ECHDC3, SLC20A1, CISD1, MCRIP2, ABHD10, FADS2, EPS15, CD59, UAP1, ABCC8, MFAP4, DOCK8, ACOT7, SH3BGRL2, IGSF21, TMEM14A, AUP1, CDK6, CPLX4, ARMC5, CCDC93, PSD3, OGDHL, EI24, SSBP3, EMC10, PALMD, PTPRN2, TRAPPC4, ALDOC, UBE2T, BRD7, B3GAT2, FSTL1, GRM6, SLC16A9, DKC1, RPL23A, HACE1, SCN3B, CGREF1, GPM6B, MLEC, BRINP1, TUBA4B, MT3, ANO2, SALL3, ZIC2, SPTBN4, CREG1, NMT1, MYCN, KREMEN2, ENC1, DMAC1, GLRX5, DDX49, MAP1B, CDK7, ZNF17, ZNF385D, STARD10, ZNF574, CTU2, NME3, LBH, RBP3, DDX25, DDTL, VHL, TSTD1, RPL17-C18orf32, SULT1C4, OLAH, IQCK, NXPH4, SFRP2, TUSC3, SRBD1, LHX3, OPRD1, UCHL3, WDTC1, IFITM2, ERRFI1, CALD1, POLDIP2, RPL36AL, GJD2, FYN, ACTC1, KIAA2013, EPHA7, VTI1B, FBXL5, PKIA, RCN1, IFI16, MICU3, LRRC63, TTC1, LRRC4C, PSMD6, PLK5, SFXN4, MREG, SEMA4G, SIL1, KCNF1, PACSIN1, PROM1, PRELID2, ZNF580, MAOB, EIF1AX, LDHB, ELAVL4, DPP3, NTNG2, ATP5F1E, IDI1, ZBTB7A, PPP6R1, RORA, COMMD5, LGALSL, DERL3, ATP5MC1, RPLP0, EIF4EBP1, RNF5, MXRA8, SIRPA, CHURC1-FNTB, SH3PXD2A, AIPL1, PARP2, HNRNPA1L2, CNGB3, MAP2, HAGHL, FGFR1OP2, PCBD1, PORCN, PPP1R14B, STARD7, PDC, FAM124A, STK38, PHACTR2, FCF1, ARG2, ARL2, MT1F, CILK1, HOXA1, IMPDH1, DPH3, RABGAP1, KCNV2, GGH, HSPB8, CYB561, DPAGT1, PPP1R16A, SLC8A1, TCP1, STARD3NL, CNIH1, ITPK1, PCDH20, PNN, ELP5, GNB4, DPP6, GLRX, ARMC9, KIF21A, EYS, DST, DUSP14, ANTKMT, LMO4, TDRD9, SMARCD3, CHRNA1, PTPRK, KCNN3, CHST8, IMPG2, ACAT1, TZMP1, SLC24A2, MVB12A, BLOC1S1, DDX19B, ZCCHC12, PTGES2, CFC1B, FADS1, BPGM, TTN, EPS8, TMEM101, ATP5F1A, TDRD3, NCBP2AS2, ATP2C1, DOCK3, XPC, RIMS2, MESP2, PPFIBP2, ECHS1, CIBAR1, ATP11A, SPARC, SPECC1, LIN7B, CADPS, GTF2H5, SLC12A5, PHF19, TSEN34, CKMT1B, TAGLN3, METAP2, GPR108, SQLE, LRATD2, TUBGCP4, LHX9, LIMCH1, RAD17, HOOK1, CRABP2, VKORC1L1, SH3GL2, AHI1, ZDHHC22, KPNA3, SURF1, EIF2B1, DNAJB11, SLC25A39, CKMT1A, SERPINB6, RNF141, ZFR, GRSF1, HS3ST3B1, MRPS18B, KATNBL1, NDRG3, SARNP, ACSL6, PPP2R3C, RNF183, DPH2, IFITM3, DPCD, HSD17B7, DTX3, EIF3A, TMEM54, CIB1, PGRMC1, CPLX3, DAPL1, NPIPB15, PRDX4, LIN9, GATD1, TMEM244, MED1, NOS1AP, SNF8, AGTRAP, RTBDN, H3-3B, LRP5, MATN2, LEMD1, OLFM1, TSPAN18, PLEKHB1, IL13RA1, TTC39C, SLC25A17, RNF6, BACH2, TMEM179B, NT5C2, COPS8, MATK, XRN2, DNM1L, M6PR, RAB3A, MRLN, MEF2C, SCD5, HCN1, RPL18A, UBAP1L, ETNK2, ZBTB25, VAT1, RAB1A, FGFBP3, F10, ANKH, COG7, MCM2, DDA1, MOK, PAK3, ZNF71, MISFA, MGARP, ZNG1B, GABRG2, ETFBKMT, HIGD2A, ARMCX6, MAGIX, PTPN13, MT2A, PTPRE, CDCA3, CYB5B, FMC1, PTCH1, HSD11B1L, ITGB1, PLPP1, STX16, CDK10, HAGH, FDFT1, EEF2KMT, LLGL2, PPM1H, USP49, HDDC2, TOR1AIP2, SLC44A1, UQCRH, MKNK1, SPINT2, NDUFV2, ARL6IP5, POM121C, CDH23, SPTAN1, MANEAL, LYRM4, SKIC8, UNC45A, KCNIP4, PLPPR4, EEF1A1, TENT4B, SLC25A24, DCX, ISOC2, SNRPF, IFI27, IFT22, SIRAL1, ENDOG, SORCS2, MMAB, PCYOX1, BMPR1B, PLPPR3, NME1-NME2, IGF2BP3, SMIM30, ZFAND4, CABP4, FZD5, CERCAM, ASIC1, SLC29A3, GEMIN2, RRAD, BLACAT1, HES4, SERF1A, SYS1, PITPNM2, MAP4K3, IER3IP1, EVL, EPCAM, MT1X, C11orf71, BTBD8, TCEAL8, SLC39A14, PPP2R5C, NPFF, PRICKLE2, AARS1, PYY, RPS27, TP53I11, UQCRHL, CLTB, CLN3, RPLP1, MRPL33, RAX2, ZNF749, SSTR2, FMN2, SDK2, TRH, CDC42SE2

Column: elife-101918-supp1.xlsx-Supplementary_File_1J-Supplementary_File_1J
Genes (604): IFT22, SMTN, H1-2, COX6A1, NAP1L1, HS3ST3B1, CITED4, DDX17, NRN1L, CLXN, GJD2, ABHD14A, PYGB, RPL29, NOB1, RPS13, PCARE, SPINT2, NABP2, FRMPD1, PAFAH1B1, SSBP4, PTPRZ1, HSBP1, RPL19, COMMD6, TLE1, RCAN3, PDP1, TMEM54, ELOVL2, RPL23A, GRM6, ADI1, IFI27L2, NTM, SLC4A8, PCSK1N, PRDM1, PPM1D, CD63, MZT2A, RPL8, STRA6, PGRMC1, STRADB, NIT2, PBX1, YAF2, TOMM5, ANAPC13, OGFOD1, CYFIP2, RPS14, ATP5MC1, LDHB, IER2, RPS5, LHX3, SYNE1, RPS2, RPL4, ECI1, WSB1, CCNJL, ATP6V0D1, PTPRK, ATP5F1A, EIF3F, TTC8, RP1, MYDGF, DDIT4, UQCC2, ERI1, NDRG1, ARL2, ABHD15, DNAJC12, SRRM2, ENAH, PRKAR2B, B3GAT2, ATP6V0E2, GRAMD1C, TMSB4X, SIX6, PRDX3, SEC11C, MORN2, RPS3, RPS6, EEF2KMT, NPDC1, NDUFA1, RRAD, CCT3, SPTSSA, PDE6G, RPS11, CNTN1, SYT1, SLC25A6, RABEPK, CFAP36, PGP, TMEM91, ARMC9, COL16A1, APP, SPAG16, PBRM1, PTPRN2, AKAP13, INA, VOPP1, LIMK2, NPY1R, TOX, UCHL1, CNGA3, PTP4A3, LRIT3, ATP1B2, PACSIN1, LBH, SLCO3A1, MTSS1, PAG1, UQCR11, RPL7A, DLL3, CHGA, PHACTR2, PDZD11, AIG1, RPS27A, DNAJA1, DCT, GNAI3, SNRPD1, TRIM2, RPL13A, FSD1L, ZNF385A, WWC1, ATCAY, PTPRN, CHMP2A, SYT4, MYH10, NME1, GOLPH3, RPL12, NUCB2, ATG10, TLE5, CRABP2, METTL9, ISYNA1, SSX2IP, PRDX6, NHP2, LGALSL, KCTD17, MAP1LC3B, ASPM, CD200, TAGLN3, NME2, RPL14, CERCAM, NEUROD1, ATP6V1B2, WSCD1, SLC17A5, FDFT1, GNB4, COX7C, PRDX1, MANF, PHYHIPL, GEM, PPIB, RPS20, FOXO3, RPS25, SYK, MAP1LC3B2, NAV2, PLEKHB1, PHPT1, EEF2, MIEN1, UNC80, CRMP1, RPL5, NDUFS5, LMO4, TMEM38B, BEX2, PHTF1, IGSF21, MYO9A, RAX, PDE4DIP, OLFM1, ARL6IP5, H2AC25, NDUFV2, GSG1L, DIXDC1, GPC5, ATP2B1, PDC, BTG1, TIAM2, TPBG, SLC1A6, NDUFB2, ANXA4, RPL18A, LSM4, MAP1LC3A, GNAS, MYCL, PLTP, PNMA1, RAF1, CCDC82, TLE3, PRELID2, H2AC6, FBLN1, CCDC74A, ACAT1, EPS8, SELENOP, RHBDD2, ATP6V1F, BEX4, MSR1, CANX, CABP5, LMO3, TPM1, FABP7, MAP1B, ATP5MG, RRP7A, REEP2, PGM3, FBXO10, IFI16, IMPDH1, CYCS, RPL31, NPTX1, POLD2, CA2, RPL23, TBCB, RPL17, DHRS7, MSANTD4, RPL18, EMB, DUSP1, STMN1, RPS21, RAMP1, BSCL2, ATP8A2, BEX3, EFNA5, ZFP36, EFS, TIGAR, CXADR, PDE6H, RPS12, RPS27, TUBA1A, CKAP4, SET, PRUNE2, TJP3, SCRN1, NLRP1, RD3, PKIG, RHOBTB1, TGFBR1, SLC24A2, SLC40A1, SLC25A22, SIX3, ATOX1, KBTBD3, GADD45G, ANP32B, JUND, RPL21, RPL10, CPLX4, GLCCI1, PCBD1, HIGD2A, TRAPPC1, ADISSP, SLC8A1, POLR2L, C1orf53, NR4A1, MAP2, VXN, GNAT1, C1orf122, ZNF480, FAU, CLTB, DAND5, PFDN5, CYP27A1, ATP5MC2, SNAP91, CSRNP3, CPLX3, SERP2, RGS17, RPL39, SRM, UBE2V1, SYNE2, TUSC3, RPL34, HSD11B1L, YIF1B, CS, EZR, PLA2G4C, BCL2L11, FBXO31, SLC25A5, MTHFD2L, PRPH2, NDUFB9, GOLM1, OLA1, RPS4X, PRAF2, PAQR4, ARC, RBP4, CEP112, SPATA6, FAM107A, ROMO1, ABCA4, EEF1G, EGFLAM, MRLN, ACYP2, THRB, WDR54, TUBA1B, GSTP1, RPS16, C11orf96, GABRG2, SSR4, RPS29, NRL, MLLT11, MYCN, RAN, SOX4, RPL30, G3BP1, LRRC4C, RPSA, HSP90AB1, MTHFD1L, RPS19, FAM162A, EGR1, DNAH14, SEMA3A, TOMM7, PPP1R14A, SLC44A1, CNGB1, CRB1, SPON2, TUBA1C, SYTL4, EEF1A1, DCTD, GNG10, ATP6V1B1, TSPAN3, HMBS, MUC19, ORAI2, EPB41L2, TSTD1, PACRG, SLC35F2, TMEM130, SUMO3, SKAP2, MZT2B, SPECC1, RSPO1, APRT, TCEAL8, ABHD12, MCC, APLP1, MMD, BAG1, ISLR2, RXRG, PITPNM1, SKA2, RCVRN, NCBP2, MAMLD1, CCDC60, ATF4, PARD6A, MDH2, DDOST, SEMA6D, TTN, RASD1, PALMD, GCSH, SLAIN1, HSPD1, APOO, NR2E3, ALG3, FAM171B, EML4, YAP1, GUK1, PRDX4, BEX1, CRYZ, MPP4, EPHA8, JAM2, BAZ2B, AMPD2, MIF, SEZ6L, ZBTB20, COTL1, DAP3, KLHDC8B, CCNG2, TPD52L1, NEIL2, ZDHHC2, SH3BGRL, PPT1, THSD7A, MAP4, EPHA2, H4C12, BASP1, MSI1, PKDCC, SRSF5, GRHL1, CASZ1, WDR1, LGI4, B4GAT1, IGFBPL1, CERKL, ATP5ME, HDDC2, FMN2, SLC6A17, MYO16, MAP6, ADHFE1, TRAPPC6A, DST, PNRC1, LINGO3, BBS2, CCDC141, ACOT7, TSPAN13, KIF19, MIMS1, CNTFR, PPIA, GNAT2, MGLL, APBB1, WNT10A, GPR160, XTBD1, CKMT1B, SULT1C4, PHLDB2, IFT57, CKMT1A, ISL2, RPL9, DZIP3, DPP10, ZFR2, H3-3B, SLC39A10, DIPK1B, TRAK2, H4C11, ITGA4, PRXL2A, RPL3, GSKIP, ACTC1, NDUFS8, ABCA1, OLAH, CABP2, SH3GL2, SAMD11, REEP5, EPB41, RPL7, ROM1, YWHAZ, SLC6A15, IRX6, CCDC88C, ERGIC3, FMN1, ROBO2, FLYWCH2, GRIK2, TDRD7, RPL36A, SEZ6, ITSN1, HPRT1, RPS3A, CPLX2, SLC38A1, KCNV2, RPS28, CRYBG3, SLC29A3, PPA1, PLPPR4, CFL1, PSMB7, RTN1, NFIB, PDE1C, IMPG1, IMPG2, YBX1, TRIQK, GRIP1, TIMP1, DNAJB11, C1QBP, PDZRN3, LRATD2, HMGA2, PEPD, SERPINF1, IER3IP1, TMEM14A, NME5, HNRNPA1, NDNF, FAM174B, CDKN1C, GDAP1, SOX6, RPL15, APMAP, FAM78B, HOXA1, SUSD2, NCALD, SALL3, EIF3L, TAL2, EIF1, STC1, MAOA, TCTN1, TPI1, MT3, LYPLA1, SERPINE2

Column: elife-101918-supp1.xlsx-Supplementary_File_1J-Differentially_expressed_genes_for_low_resolution_early_rod_and_L_M_cone_clusters_ER_LM
Genes (610): DNAJC12, IFI16, DDIT4, NEIL2, JUND, UCHL1, ELOVL2, VXN, PRDX1, WDR54, SPATA6, GSTP1, RPL21, ZBTB20, IGFBPL1, CPLX3, LMO4, COX7C, DLL3, PDE4DIP, TUBA1A, SOX4, ASPM, NOB1, RPL3, KIF19, SLC38A1, PPP1R14A, DNAJB11, H2AC6, H4C11, LGI4, TLE3, MT3, NR4A1, PCBD1, KCTD17, CCNJL, RPL29, LRIT3, SAMD11, ABHD12, RPL34, SRSF5, MSANTD4, TUSC3, RPL4, PACSIN1, RPS6, ATP5MG, NDRG1, ATOX1, ATP8A2, YBX1, PRPH2, GADD45G, WSCD1, FAM78B, PAG1, RPL36A, EIF3F, SLC8A1, CANX, ATP6V0E2, TOMM7, RPL8, YAF2, UQCR11, SPAG16, MAP6, NRL, MCC, ATP6V1B1, ISL2, SLC29A3, TRIM2, NCBP2, EPHA8, FAM174B, HMBS, RPL5, FMN2, CCDC60, COMMD6, SIX3, CS, SEMA3A, APBB1, MIMS1, RPS28, PPM1D, MIEN1, BEX4, PDE6H, DZIP3, ARL6IP5, IMPG1, SLC39A10, PBRM1, EPB41L2, WWC1, SULT1C4, MLLT11, RPS4X, CYFIP2, ANP32B, RPL7A, SELENOP, TSPAN13, GNAS, PCARE, EGR1, JAM2, C1QBP, CRMP1, DAP3, CEP112, CNTFR, TLE1, LGALSL, ACTC1, ISYNA1, TRAPPC6A, MMD, RPL30, DDX17, ABCA4, UQCC2, SLC4A8, COX6A1, GNAT1, GNAT2, FOXO3, SPINT2, TPBG, SOX6, SPON2, LINGO3, TAL2, CKAP4, ERI1, MUC19, RPS19, XTBD1, PRDX3, SRRM2, CASZ1, ATF4, DIPK1B, APP, SERP2, HOXA1, RGS17, SYNE1, FAM162A, WDR1, FAU, WSB1, PKDCC, YAP1, NDNF, GNAI3, IGSF21, RPS5, SSR4, C11orf96, ADI1, PARD6A, THRB, CABP2, ITSN1, MZT2B, KCNV2, NABP2, H3-3B, ROBO2, SLC44A1, TOMM5, TDRD7, RP1, PGRMC1, PGM3, ATP6V1F, STRADB, ARMC9, GSKIP, SLC25A6, TRAPPC1, CCDC74A, MANF, METTL9, ATP5MC2, PYGB, NDUFB2, NPY1R, TRIQK, SLC6A17, CNGB1, TOX, HIGD2A, MTSS1, GOLPH3, HMGA2, G3BP1, RPS27A, PKIG, TTC8, EPHA2, TPD52L1, NRN1L, APLP1, REEP5, GRAMD1C, ATP5F1A, APMAP, B3GAT2, FMN1, PRELID2, GSG1L, ATP6V1B2, NUCB2, CNTN1, SRM, RPL23A, CPLX2, RASD1, PRKAR2B, PLEKHB1, CLTB, RPL15, IFT57, HSBP1, PHACTR2, INA, RPL12, RPL31, UBE2V1, PLA2G4C, RPS20, PPIB, RTN1, HSD11B1L, ABHD14A, ENAH, NFIB, DCT, SALL3, GDAP1, SSX2IP, ATP1B2, NR2E3, EZR, TLE5, GRIP1, PPA1, PPIA, MAOA, ANAPC13, MZT2A, EML4, MAP1LC3B2, OGFOD1, RSPO1, SMIM30, CRB1, SEZ6, RAX, LRRC4C, PTPRK, HSPD1, TPI1, ERGIC3, RD3, CPLX4, TIGAR, SNAP91, SLC17A5, TIMP1, MAP2, FBXO10, CKMT1B, BAG1, REEP2, YIF1B, PHYHIPL, H4C12, CDKN1C, RHOBTB1, NDUFV2, CNGA3, ATG10, GPR160, EPB41, BEX2, GLCCI1, RPS12, KBTBD3, SEMA6D, C1orf122, TGFBR1, GABRG2, PLTP, TMEM54, GRM6, BEX1, RCAN3, HNRNPA1, GRHL1, MYO9A, IRX6, PRXL2A, IMPDH1, SLC1A6, MAP1LC3B, NDUFS8, ATP5ME, CD200, APOO, PHPT1, SMTN, COL16A1, ZNF480, ZDHHC2, MYCN, NME1, SKA2, TMEM91, CYCS, RHBDD2, RPL17, SCRN1, PALMD, PPT1, TMEM14A, SYTL4, STC1, ADISSP, SERPINF1, PEPD, SH3BGRL, TPM1, RPS16, SEZ6L, BCL2L11, RPS11, PFDN5, PSMB7, PNMA1, CERCAM, EMB, PRDX4, CD63, PTP4A3, AKAP13, SNRPD1, RPS2, CCNG2, ITGA4, DPP10, RPS3A, PDC, RPS27, CRABP2, SSBP4, NCALD, GNG10, RPL9, RPL18, LSM4, ATP6V0D1, ARC, COTL1, NLRP1, RAN, HSP90AB1, DNAH14, YWHAZ, EEF1G, ACAT1, CSRNP3, RRAD, PRDM1, INTS13, CA2, TIAM2, NAV2, RPL39, ECI1, RPS25, BTG1, TCEAL8, RPS13, RPL18A, ACYP2, SPECC1, FSD1L, ISLR2, TAGLN3, NME2, MYH10, PDZD11, EEF2, EIF3L, THSD7A, GEM, MYO16, RPSA, TBCB, MAMLD1, BASP1, GNB4, MTHFD2L, SLC25A5, SIX6, RBP4, ABCA1, NME5, MPP4, MYDGF, RAF1, RPS21, RPL13A, ATP2B1, HS3ST3B1, ANXA4, RXRG, IER3IP1, GOLM1, SLC35F2, CRYBG3, SYT1, PALM2AKAP2, DDOST, ALG3, ATP5MC1, OLFM1, PRDX6, NIT2, CRYZ, SUMO3, RPS29, SLC40A1, ABHD15, NDUFA1, MAP4, RPL14, PHTF1, PITPNM1, SEC11C, FAM107A, ORAI2, BEX3, PACRG, FRMPD1, DCTD, PRUNE2, LDHB, TSPAN3, CLXN, AIG1, TUBA1C, SKAP2, PHLDB2, PDZRN3, CFL1, IFI27L2, PAFAH1B1, PNRC1, GRIK2, TMSB4X, AMPD2, SYNE2, FABP7, FBLN1, PBX1, ROMO1, SLC25A22, TJP3, EIF1, RPL19, MSR1, RPS14, RABEPK, ATCAY, POLD2, H2AC25, MORN2, OLA1, TMEM130, CITED4, SPTSSA, EEF1A1, RCVRN, RPL23, NDUFS5, CABP5, HPRT1, MSI1, SLC24A2, TCTN1, NAP1L1, SUSD2, LHX3, EGFLAM, GJD2, MRLN, PTPRZ1, CERKL, FDFT1, NTM, TSTD1, ZFP36, NPDC1, PDE6G, SLAIN1, DNAJA1, GUK1, TMEM38B, LMO3, EPS8, STRA6, RPL7, LRATD2, PDP1, RPL10, CFAP36, KLHDC8B, ZNF385A, DMAC1, PGP, NDUFB9, STMN1, BAZ2B, PTPRN, BTBD8, BBS2, TUBA1B, IFT22, CCDC88C, CXADR, PLPPR4, GPC5, CHMP2A, EFS, IER2, CCDC82, APRT, DUSP1, LYPLA1, ZFR2, DHRS7, MDH2, RPS3, TRAK2, SERPINE2, GCSH, FBXO31, FAM171B, RRP7A, LBH, CHGA, MGLL, RAMP1, SET, SYT4, SLC6A15, EEF2KMT, UNC80, ACOT7, POLR2L, FLYWCH2, HDDC2, MTHFD1L, ADHFE1, IMPG2, PCSK1N, DIXDC1, CCDC141, PRAF2, ARL2, MAP1B, CKMT1A, OLAH, H1-2, CYP27A1, JPT1, NEUROD1, SLCO3A1, VOPP1, SYK, B4GAT1, TTN, PTPRN2, MYCL, SH3GL2, CCT3, MIF, PDE1C, BSCL2, NPTX1, PAQR4, MAP1LC3A, DST, NHP2, ROM1, WNT10A, LIMK2, EFNA5, DAND5, C1orf53
